Source: Rummagene, which extracts columns of genes from supplementary tables. Genes are given as human symbols even where the study used another organism, and not in the table's order.

Genes (6): PTEN, CEBPA, DNMT1, RAI2, TP53, CDKN2B
Column: etat-05-1002252.nxml-Table_2-target

Paper: PMC11390297
